Source: Rummagene, which extracts columns of genes from supplementary tables. Genes are given as human symbols even where the study used another organism, and not in the table's order.

Genes (1568): AAMP, AARS2, ABCC9, ABCD4, ABHD12, ABHD18, ABI3BP, ABL1, ABLIM1, ABRACL, ACADM, ACADS, ACBD7, ACE, ACER3, ACKR4, ACP1, ACP2, ACSL1, ACSL5, ACTA2, ACTC1, ACTG2, ACTN4, ACTR2, ADAM28, ADAM33, ADAMTS12, ADAMTS6, ADAMTS7, ADAMTS8, ADCY5, ADD1, ADNP, ADO, ADPRH, AEBP1, AFG2A, AGAP2, AGO1, AGO2, AGO3, AGPAT5, AHCY, AIFM3, AK5, AKAP1, AKAP6, AKR7A2, ALDH16A1, ALDH7A1, ALDH8A1, ALG14, ALOX5, ALX3, ANAPC1, ANAPC4, ANKAR, ANKHD1, ANKLE1, ANKRD13D, ANKRD26, ANKRD33B, ANKRD46, ANKRD61, ANO3, ANO4, ANO7, ANP32E, ANXA5, AP2A1, AP3B2, AP5S1, APBB1, APH1A, APOL2, APOL4, AQP12B, AQP3, ARF3, ARFIP2, ARGLU1, ARHGAP18, ARHGAP30, ARHGAP39, ARHGAP6, ARHGEF15, ARHGEF19, ARHGEF26, ARHGEF39, ARHGEF4, ARID3A, ARL4D, ARL8A, ARPC5, ARRDC5, ARV1, ASB2, ASF1B, ASIC2, ASPH, ASPHD2, ASTN1, ASXL1, ATF2, ATF6, ATG10, ATG4D, ATL1, ATOX1, ATP1B1, ATP2B4, ATP5MF, ATP5MK, ATP6V0D1, ATP6V0E1, ATP6V1E1, ATP6V1F, ATXN2, B3GALT4, B3GNT4, B4GALT6, B9D1, BABAM2, BARD1, BAX, BBC3, BCHE, BCKDK, BCL2, BCL3, BCO1, BDNF, BEST2, BEX3, BHLHA15, BICD2, BLOC1S4, BMAL2, BMI1, BMP3, BNC1, BOD1, BORCS6, BRD3, BRME1, BRPF3, BST2, BTAF1, BTBD10, BUD23, BZW2, C11orf24, C16orf86, C18orf32, C1QTNF12, C1orf74, C1orf94, C21orf91, C22orf39, C22orf42, C2orf92, C3, C4orf33, C4orf36, C6orf136, C7orf33, CA12, CA3, CABLES2, CACNA1C, CACNA2D4, CADPS, CAGE1, CALCOCO1, CALCOCO2, CALD1, CAMK1, CAMK2A, CAMK4, CAMKK2, CAMSAP1, CAPN1, CAPZB, CARD18, CARMIL2, CASKIN1, CASP4, CASP8AP2, CATSPERB, CATSPERQ, CBL, CCDC13, CCDC134, CCDC148, CCDC158, CCDC183, CCDC184, CCDC185, CCDC197, CCDC61, CCDC74A, CCDC8, CCDC87, CCL1, CCL2, CCL5, CCND1, CCND2, CCNE2, CCNG2, CCNT1, CCR10, CCT6A, CD276, CD300C, CD33, CD3D, CD80, CD9, CDCA2, CDCA5, CDCA8, CDH1, CDH6, CDK13, CDK18, CDKL3, CDKN2A, CDO1, CEBPB, CEP170, CEP57, CEP70, CEP72, CEP97, CERK, CETP, CFAP91, CFDP1, CHAF1A, CHCHD6, CHCHD7, CHD9, CHEK1, CHMP2A, CHMP6, CHP1, CHPF, CHRNA5, CKMT1B, CLASP1, CLCN3, CLCNKB, CLDN4, CLDN7, CLIC3, CLN8, CLSPN, CMA1, CMKLR1, CNDP1, CNFN, CNOT10, CNOT12, CNPY1, CNST, COA5, COA8, COBLL1, COG6, COL1A2, COL23A1, COL5A3, COL6A2, COLEC11, COMMD9, COQ4, CORO2A, CORO6, CPAP, CPEB3, CPLANE1, CPNE3, CPO, CPQ, CPVL, CPXM2, CRABP2, CREB3L4, CREM, CRH, CRY1, CRYAB, CRYBB1, CRYGD, CSF2RB, CSNK2A2, CSRP2, CSTA, CSTB, CSTF3, CSTPP1, CTC1, CTSA, CTTNBP2, CUEDC1, CWF19L1, CXCL13, CXXC1, CYP1B1, CYP26B1, CYP27B1, CYS1, CYTH2, CYYR1, DAAM1, DAB2, DAB2IP, DAD1, DAZAP1, DBF4, DBP, DCAF12L2, DCAF8, DCLK2, DCST1, DDX24, DDX41, DDX56, DEAF1, DECR1, DENND11, DENR, DEPDC5, DESI2, DEXI, DGKI, DGKZ, DHRS4, DHRS7, DHRS7B, DIPK2A, DLC1, DLD, DLEU7, DLL4, DMTN, DNAJA1, DNAJB11, DNAJC11, DNAJC2, DNAL4, DNASE1, DNM1L, DOCK1, DOLK, DPAGT1, DPP3, DPYSL3, DRC11L, DRC12, DRC9, DSTN, DTD2, DTNB, DUS2, DUS4L, DUSP7, DVL3, DYNC2I1, DYRK1A, EAF2, EBF3, EBNA1BP2, EBP, ECI2, ECM2, ECSCR, EDARADD, EDNRB, EEF1A2, EEF1E1, EFCAB7, EFEMP1, EFEMP2, EFNA1, EFTUD2, EGLN2, EID2B, EIF3F, EIF3I, EIF4A2, EIF4EBP2, EIF4G1, EIF5AL1, EIF6, ELK3, ELOVL3, EMB, EMD, EMILIN2, EMP2, EN2, EOGT, EPB41L1, EPB41L3, EPC2, EPHX1, EPN1, EPSTI1, ERCC1, ERCC6, ERCC6L, ERI2, ERLEC1, ERO1A, ERP44, ETV1, EZH1, F11R, F12, F13A1, F2R, FABP4, FABP5, FAF2, FAM107B, FAM110A, FAM124A, FAM168A, FAM20C, FAM24B, FAM89A, FAN1, FAP, FARP2, FAXDC2, FBLIM1, FBN2, FBXL12, FBXL2, FBXL7, FBXO30, FBXO46, FBXO9, FBXW2, FBXW8, FCGBP, FCHO1, FCRLA, FDFT1, FERMT2, FFAR2, FGF19, FGF8, FHOD3, FLII, FLRT3, FMN1, FMNL2, FMR1, FN1, FNBP1L, FOLR2, FOXA3, FOXB1, FOXC2, FOXJ3, FOXO1, FOXP2, FOXS1, FPGT-TNNI3K, FRK, FRMPD3, FSCN1, FSTL1, FTL, FTSJ1, FUS, FUT8, FZD6, G6PD, GADD45B, GALK1, GALNT13, GALNT16, GALNT17, GAPVD1, GARNL3, GAS2, GATAD2B, GATC, GCGR, GCKR, GDAP2, GDF9, GEMIN4, GFI1, GGT5, GHDC, GIMAP6, GIPC3, GLRX, GLRX3, GLRX5, GLT8D1, GLT8D2, GMFB, GMPPA, GNAI1, GNE, GNL3, GNLY, GNPDA2, GNPNAT1, GOLGA1, GOLGA6L9, GOLGA7B, GOLGA8M, GOLGA8R, GP5, GPAM, GPATCH2L, GPC2, GPCPD1, GPD1L, GPD2, GPIHBP1, GPR135, GPR142, GPR34, GPR62, GPR65, GPR84, GPS1, GPX4, GPX5, GRAMD2A, GRINA, GRIPAP1, GTF2IRD1, GTF3C6, GZMH, H1-4, H2AC25, H4C5, HACD1, HASPIN, HAUS6, HBB, HDGFL3, HDHD5, HECW1, HELQ, HERPUD1, HEXB, HIGD1B, HINFP, HLA-DOA, HLA-DOB, HLA-DPB1, HLF, HLTF, HM13, HMCN2, HMGA1, HMGCR, HOMER1, HOXA1, HOXD4, HPD, HPGD, HPSE, HR, HRCT1, HRH4, HSD17B14, HSP90AA1, HSP90B1, HSPB1, HSPB2, HSPB6, HSPB7, HSPH1, HTR3E, HTR5A, HTRA1, ICA1L, ID4, IDH3A, IER2, IER5L, IFI35, IFITM3, IFRD1, IFT27, IGDCC3, IGFBP4, IKBIP, IL17RC, IL1R2, IL20RA, IL20RB, IL23A, IL36G, IL37, IL4R, ILF2, ILK, IMPA2, INHBC, INO80D, INSIG1, INTS10, INTS13, INTS6L, INTS8, IP6K1, IPO9, IQCF1, IQCF2, ISCA2, ISL2, ISOC1, ITGA4, ITGA8, ITGB1BP2, ITGB3BP, ITIH6, ITM2A, ITM2B, IZUMO3, JADE2, JAK3, JAM2, JAM3, JARID2, JDP2, JKAMP, JOSD2, JPT1, KALRN, KANK4, KATNB1, KBTBD11, KBTBD13, KCNA5, KCNJ5, KCNK4, KCNMB2, KCNN2, KCNQ2, KCTD14, KCTD3, KDELR2, KDELR3, KDM5C, KHDC1, KHDRBS1, KHK, KIAA0753, KIAA1143, KIAA2013, KIF18A, KIF3A, KIF5B, KIFC2, KIFC3, KISS1, KLF11, KLF2, KLHDC8B, KLHDC9, KLHL24, KLHL42, KLHL7, KLRD1, KMT2B, KNL1, KPNA2, KPRP, KRTAP5-3, KRTAP5-5, KTN1, L2HGDH, L3MBTL4, LACTB, LAMA3, LAMP1, LAP3, LARGE1, LASP1NB, LCA5L, LDLRAD3, LDLRAP1, LEMD2, LHX6, LILRB5, LIMA1, LIMK1, LIN28B, LIN9, LIPT1, LMAN1, LMF1, LMO2, LMOD1, LOC102724197, LONRF1, LRFN5, LRIT3, LRRC14B, LRRC32, LRRC37A2, LRRC37B, LRRC4, LRRC58, LRRC70, LRRC8D, LSMEM1, LY6G5C, LYNX1, LYPLA1, LYPLAL1, LYSMD1, LYZ, LZTFL1, MACROH2A2, MAD1L1, MAD2L1BP, MAF, MAGEA10, MAGEA12, MAGEC3, MAGED4, MAGED4B, MAGEL2, MAGOH, MAN1A2, MANF, MAOB, MAP10, MAP2K2, MAP3K6, MAP3K9, MAP4K4, MAPK10, MAS1, MASP1, MATN3, MCEMP1, MCF2L, MCRIP1, MDFIC2, MED17, MEGF10, MEI1, MESP1, METTL1, METTL21A, METTL2B, METTL3, METTL4, METTL8, MFAP5, MFSD12, MFSD6, MICA, MIDEAS, MIS18A, MKRN2OS, MKRN3, MMADHC, MMP24OS, MMRN1, MOB3A, MOV10, MPC1, MPHOSPH6, MPL, MR1, MRM3, MROH5, MROH7, MRPL3, MRPL52, MRPS14, MSANTD3-TMEFF1, MSC, MSH5, MSRB2, MSX2, MT-CO1, MT-CO3, MT-ND4, MT1M, MT1X, MTDH, MTERF2, MTFR1, MTFR1L, MTHFD1, MTIF3, MTMR1, MTNR1B, MTR, MTUS2, MTX3, MUC1, MUC22, MX2, MXD4, MXRA7, MYDGF, MYH11, MYO10, MYO18A, MYO1F, MYOC, MYSM1, N4BP2L1, NAA35, NADSYN1, NAP1L1, NAT16, NBEAL1, NBPF6, NCAPG2, NCF1, NCKAP1, NCKIPSD, NCOA3, NDUFA3, NDUFB4, NDUFS5, NEIL3, NEMF, NEU1, NEXMIF, NEXN, NF1, NFATC4, NFIB, NFIL3, NGFR, NGLY1, NICN1, NIFK, NIPAL3, NIPSNAP1, NKAIN1, NKAIN4, NKX3-1, NLRP12, NME1-NME2, NME4, NMNAT3, NOC3L, NOLC1, NOMO2, NONO, NOTCH2NLA, NPIPB5, NPM3, NPR1, NR2F6, NRAS, NRBP1, NRIP3, NSUN2, NTN1, NUDC, NUF2, NUP205, NUP93, OASL, OBI1, ODAD3, OGFOD1, OLFML2B, OPA1, OPHN1, OPN3, OR1J2, OR7C1, ORC2, OSBPL10, OSGEPL1, OSGIN1, OST4, OTOR, OTUD7B, OXR1, P2RY8, PA2G4, PABIR2, PABPC4, PABPN1, PAGE3, PAK1IP1, PAK4, PALLD, PALM, PALM3, PALMD, PALS1, PANK1, PAPOLG, PAPSS1, PARD6A, PARP12, PARP2, PARP4, PARVB, PCDH17, PCDHA2, PCDHA7, PCDHGB1, PCDHGB4, PCDHGC4, PCF11, PCGF2, PCTP, PDE4D, PDE5A, PDE6B, PDGFRA, PDGFRB, PDHA2, PDPK1, PDZD11, PEAK3, PEMT, PEX1, PEX10, PEX11A, PF4, PFKP, PFN4, PGF, PGM5, PHB1, PHETA1, PHF10, PHF11, PHKA1, PHLDB2, PHYH, PIAS1, PIAS3, PIAS4, PIDD1, PIGF, PIGH, PIGP, PIH1D1, PIK3CB, PIK3R1, PILRA, PITPNM3, PIWIL3, PKD1L3, PKM, PKP3, PLA2G10, PLBD1, PLBD2, PLD3, PLD6, PLEC, PLEKHA4, PLEKHO1, PLOD3, PLPPR2, PLPPR3, PLPPR4, PLXNB1, PLXNC1, PMF1, PNMA3, PNMA8A, PODNL1, PODXL2, POLA1, POLD4, POM121C, POMK, POPDC1, POSTN, POTEF, POU5F1, PPARGC1A, PPCS, PPIC, PPOX, PPP1R12B, PPP1R14A, PPP1R14C, PPP1R15A, PPP1R18, PPP2R1A, PPP2R1B, PPP2R2C, PPP2R5A, PPP3CC, PPP6R2, PRDM1, PRDM10, PRDM6, PRDX4, PRICKLE4, PRKAB2, PRKG1, PRKX, PRMT1, PRPF40A, PRPS2, PRR11, PRR18, PRR3, PRRC2B, PRTFDC1, PSMA3, PSMA4, PSMA5, PSMB5, PSMB7, PSMD2, PTCD3, PTGES, PTGES2, PTGES3L-AARSD1, PTP4A3, PTPN12, PTPN23, PTPRA, PTTG2, PUF60, PUM2, PUS7L, PXDN, RAB10, RAB22A, RAB23, RAB3B, RAB3D, RAB3GAP2, RAB3IL1, RAB40A, RAB40B, RABGEF1, RAC2, RAC3, RACK1, RAD18, RAD9B, RAMP2, RAP1A, RAPGEF5, RARG, RASA2, RASL12, RASSF3, RASSF8, RB1, RB1CC1, RBAK, RBFOX2, RBM12, RBM19, RBM25, RBM43, RBM47, RBMX, RCC1, REC8, REEP2, REEP5, REL, RELB, RERE, REV3L, REX1BD, REXO4, RFC3, RFFL, RFPL2, RGN, RGS17, RGS22, RIBC2, RIMKLA, RIMKLB, RIPK3, RIPPLY2, RMC1, RMND5A, RNASE1, RNASE6, RNASEK, RND3, RNF146, RNF152, RNF157, RNF182, ROPN1B, RP1, RP9, RPL10, RPL12, RPL30, RPL36, RPL36A, RPL37, RPL39L, RPL5, RPL7, RPL7A, RPL8, RPP14, RPP38, RPRD1B, RPS10-NUDT3, RPS19BP1, RPS24, RPS4X, RPS7, RPSA, RSL1D1, RSPO2, RTF1, RTKN, RTL1, RTL8C, RTN4IP1, RYR2, RYR3, S100A8, S1PR1, SALL2, SALL4, SAMD11, SAMSN1, SAP130, SAR1A, SARS2, SASS6, SAT1, SBDS, SBF2, SCARA5, SCMH1, SCO1, SCYL3, SDF2, SDK2, SDSL, SEC23A, SEC23B, SEC24C, SEC61B, SEC62, SEL1L2, SELENOM, SELENOS, SELENOW, SEMA3A, SEMA3F, SEMA6D, SEPTIN10, SEPTIN3, SERINC5, SERP1, SERPINE3, SERPINH1, SERTM2, SESTD1, SET, SETD7, SETMAR, SF3B1, SF3B2, SFN, SFXN3, SGF29, SGIP1, SGO1, SGO2, SH2D3C, SH3GL2, SH3GL3, SIGLEC10, SIGLEC11, SINHCAF, SIRPA, SIRT1, SIRT6, SIRT7, SKA2, SKOR2, SLC13A5, SLC16A1, SLC25A13, SLC25A46, SLC2A13, SLC2A5, SLC30A6, SLC33A1, SLC35B4, SLC35E3, SLC35F2, SLC35F5, SLC36A1, SLC38A1, SLC38A12, SLC38A7, SLC45A3, SLC4A10, SLC4A4, SLC52A2, SLC5A2, SLC5A6, SLC7A5, SLC9A1, SLC9C2, SLCO4A1, SLFN12L, SLFN13, SLX4IP, SMARCB1, SMC5, SMC6, SMCR8, SMG1, SMIM17, SMIM3, SMYD4, SNAP29, SNF8, SNPH, SNRNP27, SNRPA1, SNRPD1, SNX19, SNX20, SNX24, SON, SORCS3, SORT1, SOX17, SOX18, SP5, SPAG5, SPARCL1, SPATA17, SPATA31C2, SPATS1, SPDYE2, SPDYE21, SPECC1L, SPG11, SPICE1, SPOCK2, SPRED1, SPRED2, SPRTN, SPRY2, SPTBN2, SQLE, SRM, SRP19, SS18L2, SSR1, SSR4, ST3GAL1, ST8SIA3, STAMBP, STARD5, STARD9, STAT2, STAU2, STEAP3, STK16, STK32C, STK39, STMP1, STON2, STX1A, SUB1, SUMO1, SUMO3, SUN1, SUN2, SUPT20HL1, SUPT6H, SUPV3L1, SYN3, SYNE2, SYNM, SYNPO2, SYT1, TACC2, TADA3, TAF12, TAGLN, TAMALIN, TARBP1, TAS2R5, TASP1, TBC1D14, TBC1D30, TBX1, TBX3, TBX5, TCEA3, TEAD1, TEDC1, TENM3, TENT5B, TERF1, TES, TEX264, TEX29, TEX30, TFAP4, TFPI, TH, THAP6, THOC2, THY1, TICRR, TIFA, TIMELESS, TJP2, TK1, TLR10, TLR4, TLR8, TLR9, TMCC1, TMCO4, TMED3, TMED4, TMEM101, TMEM106A, TMEM150B, TMEM167B, TMEM171, TMEM185A, TMEM209, TMEM233, TMEM234, TMEM255B, TMEM260, TMEM270, TMEM273, TMEM50A, TMEM59, TMEM61, TMEM63B, TMEM72, TMEM80, TMEM81, TMIE, TMPPE, TMT1A, TMX4, TNFAIP1, TNFRSF10D, TNFRSF18, TNFRSF25, TNFSF13B, TNFSF14, TNK2, TOLLIP, TOM1, TOM1L2, TOPBP1, TOX, TP53INP1, TPBG, TPD52, TPM1, TPM2, TPRG1, TPRG1L, TPT1, TPX2, TRABD2A, TRAIP, TRAM1, TRIAP1, TRIM26, TRIM37, TRIM71, TRIM73, TRIM8, TRMT112, TRPC4, TRPC4AP, TRPC5OS, TRUB1, TSFM, TSHB, TSKU, TSLIG2, TSLIG3A, TSN, TSPAN33, TSPAN4, TSPYL2, TSR1, TSTD2, TTI2, TTLL5, TTYH3, TUBG2, TUG1, TXNDC16, TXNIP, UBA2, UBC, UBE2B, UBE2Q1, UBE2T, UBE3A, UBE3C, UBE4A, UBR7, UBXN1, UCP2, UFD1, UGP2, UHRF2, UIMC1, UNC119, UPF2, UPP1, UQCR11, URAD, URB1, USB1, USF3, USH1C, USP19, USP2, USP20, USP24, USP37, USP42, USP43, UTP4, UVSSA, VAMP4, VANGL1, VASH1, VCPIP1, VENTX, VIM, VIRMA, VMO1, VN1R1, VPS37D, VPS45, VSIG4, VTI1B, WASF2, WASHC2C, WDR48, WDR49, WDR5B, WDR89, WDTC1, WFDC3, WIPF1, WIPI1, WNT10A, WRN, XCL2, XPNPEP1, XPO5, XPOT, XPR1, YIF1A, YIF1B, YTHDC2, YWHAB, YWHAZ, ZBED6, ZBTB10, ZBTB16, ZBTB21, ZBTB40, ZBTB8A, ZC2HC1A, ZC3H11A, ZC3H13, ZC3H8, ZCCHC3, ZDHHC1, ZDHHC5, ZER1, ZFAND2B, ZFAND5, ZFP62, ZFR, ZGRF1, ZMAT1, ZNF138, ZNF143, ZNF146, ZNF169, ZNF174, ZNF182, ZNF189, ZNF197, ZNF214, ZNF239, ZNF250, ZNF300, ZNF322, ZNF333, ZNF358, ZNF382, ZNF385A, ZNF407, ZNF433, ZNF439, ZNF460, ZNF461, ZNF473, ZNF510, ZNF518B, ZNF525, ZNF559-ZNF177, ZNF566, ZNF587, ZNF594, ZNF610, ZNF619, ZNF621, ZNF626, ZNF630, ZNF655, ZNF665, ZNF669, ZNF70, ZNF700, ZNF704, ZNF717, ZNF75D, ZNF772, ZNF778, ZNF800, ZNF804B, ZNF805, ZNF808, ZNF81, ZNF823, ZNF829, ZNF835, ZNF844, ZNF92, ZNHIT1, ZSCAN23, ZSWIM3, ZWILCH
Column: aging-14-203807-s003.xlsx-Sheet1-Unnamed_7
Caption: m6A modification clusters using the “limma” package and took the intersection (Figure 5A and **Supplementary Table 4**)

Genes (1541): A2M, ABCC4, ABCF3, ABHD10, ABHD4, ABRACL, ABRAXAS1, ACAT2, ACLY, ACOT1, ACSF3, ACTG2, ADA, ADAM10, ADAM15, ADAMTS14, ADAMTS2, ADAMTS8, ADAT2, ADCY2, ADH1C, ADK, ADPGK, ADPRHL1, ADRA1B, ADRA2A, ADSL, AEN, AGMAT, AGMO, AGXT, AIPL1, AIRIM, AK3, AKAP5, AKAP6, AKIP1, AKTIP, ALDH18A1, ALDH9A1, ALG6, ALPK3, AMDHD2, AMER2, ANG, ANGPTL6, ANKFN1, ANKRD10, ANKRD11, ANKRD12, ANKRD27, ANKRD30B, ANKRD33, ANKS1A, ANP32B, ANXA5, AOC3, AP1AR, AP4B1, APELA, API5, APOE, ARFGAP1, ARFGEF2, ARHGAP10, ARHGAP21, ARHGAP23, ARHGAP25, ARHGAP27, ARHGAP30, ARHGAP5, ARHGEF10L, ARHGEF12, ARHGEF15, ARHGEF17, ARL16, ARL8B, ARPP19, ASAP2, ASAP3, ASB13, ASB9, ASCC2, ASCL2, ASF1B, ASIC1, ASMTL, ASPSCR1, ATAD2B, ATG13, ATG4B, ATL1, ATL3, ATP11B, ATP1A2, ATP2B4, ATP5MC2, ATP6AP1, ATP6V0D1, ATP6V1A, ATP6V1E1, ATP6V1G1, ATP6V1H, ATP7B, ATP8A2, ATP8B3, ATP9A, ATP9B, AURKAIP1, BAHCC1, BAK1, BARD1, BAX, BAZ1B, BCAM, BCAR3, BCKDHB, BCL10, BCL2, BCL2A1, BCL2L2, BCL2L2-PABPN1, BCLAF3, BDKRB1, BDP1, BEAN1, BEND3, BEST1, BHMT2, BICC1, BICRAL, BID, BLCAP, BLID, BLNK, BLOC1S1, BLOC1S4, BLTP1, BLTP3A, BLVRA, BLZF1, BMPR1A, BMPR1B, BOLA2-SMG1P6, BORCS6, BORCS8, BPNT2, BRCA2, BRD10, BRIP1, BRWD1, BTBD2, BTC, BTG4, BTLA, BUB1, BUB1B, BUB3, BZW1, C12orf76, C16orf95, C17orf107, C1QTNF2, C2CD3, C2orf72, C5orf15, C6orf62, C8G, C8orf48, C8orf76, C8orf88, C9orf72, CABLES2, CACNA1H, CACNA2D2, CACNB2, CALHM2, CAMK2N1, CAMSAP3, CANT1, CAPZA1, CARNMT1, CARS1, CASP7, CBLL1, CBR4, CBX5, CBX6, CC2D2B, CCDC120, CCDC146, CCDC158, CCDC175, CCDC191, CCDC61, CCDC88A, CCL28, CCL3L1, CCNA1, CCND1, CCNI, CCNP, CD163, CD163L1, CD200, CD248, CD27, CD4, CD69, CD70, CD93, CDAN1, CDC25A, CDH11, CDK12, CDK18, CDKAL1, CDRT4, CDS2, CDT1, CEBPB, CELF2, CEND1, CENPA, CENPO, CENPW, CEP126, CEP85, CERCAM, CFAP119, CFAP418, CFAP73, CFL1, CGGBP1, CHD2, CHD6, CHKA, CHKB, CHMP2A, CHODL, CHPF2, CHPT1, CHRDL2, CHRNA1, CHRNB2, CHST13, CHST7, CILP2, CIMAP3, CIPC, CITED1, CKAP2L, CLCC1, CLDN19, CLEC3B, CLEC4G, CLNS1A, CMTM2, CNMD, CNN1, CNOT1, COA7, COASY, COBLL1, COL13A1, COL14A1, COL15A1, COL26A1, COL4A5, COL5A3, COLEC12, COMMD9, COPS9, COPZ1, COPZ2, CORO6, COX10, COX20, COX4I2, COX8A, COXFA4L3, CPB1, CPNE7, CPO, CPTP, CPXM1, CR1, CRABP1, CRACD, CREM, CRIP3, CRISPLD1, CRY2, CSF2RA, CSMD3, CSPP1, CST2, CTDSPL2, CTH, CTIF, CTR9, CTSD, CTSO, CTSW, CTU2, CUL1, CUL4B, CXCR4, CYB5R3, CYBB, CYBC1, CYFIP2, CYP1B1, CYP2S1, CYP46A1, CYRIB, CYTL1, CZIB, DAB2IP, DACT3, DALRD3, DAND5, DAZAP2, DBF4B, DBI, DBNDD1, DBNDD2, DCAF1, DCAF8, DCHS2, DCLRE1A, DCP1A, DCST2, DCTN1, DCUN1D4, DDB1, DDOST, DDX54, DEFB103A, DEFB136, DENND1C, DEPDC1B, DERL2, DGKG, DGUOK, DHX15, DHX29, DHX30, DHX36, DIAPH3, DICER1, DKKL1, DLAT, DMC1, DMD, DNAAF2, DNAAF3, DNAH14, DNAI4, DNAJB11, DNAJB12, DNAJB14, DNAJB5, DNAJC1, DNAJC24, DNAJC8, DNMT1, DOP1A, DPF1, DPF2, DPP3, DPY19L2, DTNA, DTNBP1, DTX3L, DUSP23, DUSP4, DVL1, E2F8, EBLN2, ECE2, ECM1, EDC4, EEF2K, EEPD1, EFCAB7, EFNB1, EGF, EGFR, EGR2, EHBP1, EHD4, EIF2AK4, EIF3B, EIF3D, EIF4E2, ELAVL3, ELAVL4, ELL3, ELMOD2, ELOVL3, EME1, EMILIN2, EML4, ENDOD1, ENG, ENPP2, ENTPD6, EPB41L3, EPHA3, EPHA7, EPM2A, ERP29, ERVW-1, ESR1, ESRP1, ETS2, ETV2, ETV3, ETV5, EVA1B, EVC, EVI2A, EXO1, EXO5, EXOC3L1, EXPH5, F2RL3, FAF2, FAM13B, FAM149B1, FAM163A, FAM174A, FAM177B, FAM181A, FAM184B, FAM199X, FAM209B, FAM20A, FAM227B, FAM229B, FAM50A, FAM86B1, FAM9A, FANCD2OS, FASN, FAXC, FBLIM1, FBLN2, FBLN7, FBXL3, FBXL5, FBXL6, FBXL7, FBXO15, FBXO21, FBXO24, FBXO28, FBXO38, FBXO9, FBXW12, FCGR1A, FCN3, FGD5, FHL5, FHOD3, FIS1, FKBP1A, FKBP4, FKBP7, FKBP9, FLI1, FLYWCH1, FMNL1, FMNL2, FMO5, FPGT-TNNI3K, FRMD5, FRY, FSCN1, FSCN3, FUBP3, FXN, FYN, GABBR2, GABPB2, GALE, GALNT14, GALNT16, GANAB, GAS2L1, GASK1A, GCAT, GCFC2, GCHFR, GCNT4, GCSH, GDI2, GET4, GFM2, GFPT2, GHDC, GIGYF2, GIMAP2, GIMAP4, GJB2, GJD4, GK5, GKAP1, GLB1, GLB1L3, GLT8D1, GLTP, GMNN, GNA11, GNA15, GNL3L, GNRH1, GOLGA1, GOLGA6L9, GOLGA7B, GOLGA8B, GOLGA8K, GOLM2, GPR135, GPR157, GPR160, GPR161, GPR20, GPR62, GPX4, GRIA1, GRK3, GRK5, GRM1, GRPEL2, GRPR, GSC, GSN, GTF2IRD1, GTSE1, GXYLT1, GYPE, H2AC13, H2BC12, H3-3A, HACD1, HACD2, HAPLN1, HAS3, HAUS2, HAUS8, HBP1, HCST, HDGFL3, HDIP1, HDX, HEATR1, HECW2, HERC2, HEY2, HGH1, HHAT, HIC2, HIGD1A, HIRIP3, HIVEP3, HK3, HLA-E, HMBS, HMCN2, HMG20A, HMGCL, HMGN3, HMGN5, HMOX1, HNRNPA2B1, HOXB1, HOXB13, HOXB8, HOXD13, HPRT1, HPS6, HRC, HS3ST3A1, HS6ST1, HSBP1, HSD17B6, HSD3B7, HSP90AA1, HSPA1A, HSPA4, HSPB2, HTR3C, HYDIN, ICE1, IDH1, IDI1, IDNK, IFI44, IFNGR1, IFNL4, IFRD1, IFT56, IFT81, IGFBP5, IGFBP6, IGFBPL1, IGFL4, IGFLR1, IGSF5, IKBKE, IL10RB, IL13RA1, IL16, IL18, IL18BP, IL1B, IL1R1, IL1RN, IL27, IL2RA, IL33, IL6R, ILK, IMP4, INCENP, INF2, INPP5B, INPP5D, INSR, INTS3, IPO9, IQCE, IQCF1, IQCF2, IRF5, IRS2, ITGA1, ITGA10, ITGB1BP2, ITPKB, ITSN2, JAGN1, JDP2, JPH2, JUND, KANSL1, KATNAL1, KATNBL1, KCNB1, KCNC3, KCNIP1, KCNJ14, KCNK18, KCNS1, KCTD7, KDR, KHDRBS3, KIAA0232, KIAA0408, KIAA1191, KIF11, KIF15, KIF17, KIF24, KIF3A, KIRREL2, KIRREL3, KLF16, KLF9, KLHDC1, KLHL1, KLHL13, KLHL15, KLHL23, KLHL42, KLRC2, KPNA3, KPNA4, KPTN, KRT17, L3MBTL1, LAMC2, LANCL1, LAPTM4B, LARS2, LASP1NB, LATS1, LCA5L, LCE5A, LCMT2, LCORL, LDHA, LDLRAD3, LEKR1, LETM2, LHFPL2, LHPP, LIG1, LILRA1, LIMK1, LMNB1, LMO1, LMOD1, LOC102724594, LONRF1, LOXL1, LPAR5, LRP5, LRP8, LRRC14, LRRC2, LRRC23, LRRC32, LRRC3B, LRRC40, LRRC59, LRRC8D, LRRK2, LSP1, LTAP1, LTB, LTV1, LURAP1, LXN, LYPLA1, MAGEB1, MAGEB2, MAGIX, MAGOHB, MAMDC2, MAN1C1, MANF, MAP3K14, MAP3K15, MAP3K9, MAPDA, MAPK4, MARK4, MASP2, MBD3, MBL2, MCCC1, MCF2, MCM6, MCM8, MCPH1, MCRS1, MCTS2, MDC1, MDFIC, MDM4, ME3, MEAF6, MECR, MED12, MED14, MED21, MED22, MED8, MEDAG, MEIOB, MEMO1, METTL15, METTL21A, METTL24, METTL3, MEX3A, MEX3D, MFHAS1, MFSD6, MIPOL1, MKRN2OS, MLXIPL, MMP17, MMP25, MMP27, MMRN2, MOB4, MPDZ, MPHOSPH6, MPHOSPH9, MPP7, MROH7, MRPL3, MRPL32, MRPL48, MRPL54, MRPS23, MRTO4, MS4A4E, MSANTD2, MSH2, MT-CO3, MT-ND6, MTERF2, MTMR9, MTSS1, MTSS2, MUC1, MVK, MXRA8, MYCN, MYEF2, MYL12A, MYLIP, MYO3B, MYO9B, N4BP2L1, NAA10, NAA16, NADK, NAPA, NASP, NAT14, NAT16, NAT9, NBAS, NBDY, NBPF1, NBPF19, NCAPD3, NCF2, NCKAP1, NCOA7, NCR3, NDC80, NDUFA10, NDUFAF2, NDUFB11, NDUFB2, NDUFB3, NEDD1, NEIL1, NEK10, NEK4, NEMF, NEMP1, NFIA, NFIC, NFIL3, NFKB2, NFKBIL1, NHSL2, NIBAN1, NIFK, NIPA1, NIPAL4, NIPBL, NIT1, NKRF, NKTR, NKX1-2, NKX2-5, NLRP1, NLRP3, NME2, NNT, NOL4L, NOSIP, NOX3, NOXA1, NPAS4, NPIPA3, NPM3, NPTN, NQO2, NRAS, NRBF2, NRSN1, NRXN3, NSD3, NSRP1, NSUN2, NSUN7, NTF3, NTN4, NUCKS1, NUDT11, NUDT17, NUDT18, NUMA1, NUMB, NUP160, NXPE2, OAF, ODAD1, OLFML3, OPA1, OPRD1, OR1F1, OR2C3, OR2L2, OR2T4, OR8D1, ORAI2, ORC1, OSTM1, OTUD1, P2RY10, P3H4, P4HA2, PACSIN3, PALM2AKAP2, PAQR3, PARK7, PARP2, PCBP2, PCDHA11, PCDHB2, PDCD6, PDE8B, PDGFB, PDGFD, PDGFRA, PDGFRB, PDLIM2, PDZRN4, PECAM1, PEF1, PELI3, PEX12, PGAP1, PGBD2, PHACTR2, PHACTR4, PHC1, PHF12, PHF21B, PHKG1, PHLDA2, PHOSPHO2, PHOX2B, PICK1, PIEZO1, PIGM, PIGU, PIK3C2A, PIK3CD, PIK3R6, PIP4P1, PIPOX, PITPNA, PITX2, PKD1, PKD2, PKN2, PKP4, PLA2G12A, PLA2G15, PLAC9, PLAG1, PLCG1, PLCH1, PLCXD1, PLEKHG1, PLEKHG5, PLOD2, PLRG1, PLVAP, PLXDC2, PLXND1, PNOC, POC1A, PODNL1, POLE, POLG, POLR1B, POLR1C, POLR2A, POLR2L, POLR3A, POLR3D, POPDC3, PORCN, POT1, POTEM, POU5F1B, PPDPFL, PPIB, PPM1L, PPM1M, PPME1, PPP1R12C, PPP1R37, PPP1R3C, PPP1R9B, PPP2R5A, PPP3CC, PPP6R3, PPTC7, PRAF2, PRDM11, PRDM16, PREP, PRIMPOL, PRKCE, PRKCSH, PRKD1, PROSER3, PRRG2, PRRT2, PRSS16, PSAT1, PSMA6, PSMD8, PSME3IP1, PSPH, PSRC1, PTCH1, PTGDR2, PTGER3, PTGFRN, PTK2, PTMS, PTPN3, PTPN5, PTPRF, PTRHD1, PUM1, PWWP2B, PXDC1, PXT1, PYGO2, QDPR, QNG1, QTGAL, R3HCC1L, RAB11B, RAB13, RAB1B, RAB2B, RAB3GAP1, RAB4B, RAB5C, RABGAP1, RAC1, RAC3, RAD51, RAD51D, RAD52, RAD54L2, RALA, RANBP1, RANGAP1, RANGRF, RAPGEFL1, RAPH1, RARS1, RASA1, RASD2, RASGRP3, RASIP1, RBBP6, RBBP7, RBM14-RBM4, RBM38, RBM4, RBM41, RBM8A, RBMXL1, RBX1, RCOR1, RDH11, RECQL4, RELB, RELL1, RERG, REX1BD, REXO5, RFPL2, RFTN1, RFX2, RFXANK, RGS5, RGS9, RHAG, RHBDD2, RHOT1, RILPL2, RIMOC1, RIOX2, RNASE4, RNASE6, RNASEK, RND3, RNF103, RNF128, RNF135, RNF139, RNF146, RNF149, RNF150, RNF169, RNF8, RNH1, ROCK2, ROR1, RPL10, RPL12, RPL13, RPL37A, RPL41, RPLP0, RPRML, RPS10, RRAGB, RRAS, RRBP1, RRM1, RRM2B, RSRC1, RSU1, RUNDC1, RUSF1, RYR3, S100A13, S100A4, S100A9, S100B, S1PR2, SAA1, SAG, SAMD15, SAMM50, SAP130, SAPCD2, SAR1A, SAR1B, SART1, SATB2, SAYSD1, SCARA3, SCARB2, SCG3, SCMH1, SCML1, SCN1B, SEC24C, SEC61B, SEL1L2, SELENOF, SELENON, SELPLG, SEMA3E, SEMA4B, SEMA7A, SERINC5, SERPINA1, SERPINB1, SERPINB6, SERPINE2, SERPINH1, SFI1, SFRP5, SGSH, SH3BGRL, SH3BP1, SH3D19, SH3RF2, SH3TC2, SHISAL2A, SHMT2, SIGLEC16, SINHCAF, SIPA1, SIRPB1, SIRPG, SKAP2, SKIL, SKOR2, SLAMF9, SLC10A5, SLC12A8, SLC13A3, SLC13A4, SLC15A4, SLC16A10, SLC16A12, SLC1A5, SLC23A1, SLC25A10, SLC25A25, SLC25A29, SLC25A33, SLC25A4, SLC25A40, SLC25A5, SLC29A1, SLC2A1, SLC2A10, SLC31A1, SLC35A3, SLC35C1, SLC38A10, SLC38A7, SLC39A7, SLC40A1, SLC43A2, SLC44A1, SLC4A10, SLC4A1AP, SLC66A2, SLC7A10, SMARCA1, SMARCB1, SMIM17, SMIM20, SMIM7, SMIM8, SMNDC1, SMPDL3A, SMR3A, SMR3B, SNAP23, SNCB, SNRNP27, SNRNP35, SNRNP40, SNRNP70, SNX16, SNX18, SOCS2, SOCS3, SORBS3, SOWAHC, SOX13, SOX21, SOX9, SP6, SP9, SPACA5, SPAG1, SPAG7, SPARC, SPATA24, SPATA31C2, SPDL1, SPDYE18, SPDYE2, SPEN, SPHK1, SPON2, SPOP, SPRN, SPRY4, SRBD1, SRF, SRPRB, SRPX, SRRM4, SSBP2, SSPN, SSR3, ST3GAL1, ST6GALNAC4, STAG1, STARD3, STAT6, STIL, STIM2, STIP1, STK10, STK17B, STK3, STK39, STN1, STRAP, STRIP2, STX1A, STX4, STX5, SUFU, SVBP, SVIL, SWI5, SYBU, SYCP1, SYNM, SYPL1, SYT11, SYT13, TAB3, TAC1, TACC3, TACR2, TADA1, TAF11L12, TAF11L14, TAF1A, TAF1D, TAF4, TAF4B, TAF5, TANGO2, TAPBPL, TARBP2, TAX1BP1, TBC1D3L, TBKBP1, TCEANC, TCF4, TCP11L1, TENT4B, TERF2IP, TES, TESK2, TESPA1, TEX13B, TGFB1I1, TGFBR3, TGFBRAP1, TGS1, THAP9, THPO, THRAP3, THSD7A, TIE1, TIMM13, TIMM22, TIMP2, TIRAP, TLE3, TLE6, TLR2, TLR4, TM4SF19, TM9SF3, TMED2, TMEM117, TMEM120A, TMEM131L, TMEM140, TMEM145, TMEM160, TMEM168, TMEM176A, TMEM183A, TMEM185A, TMEM208, TMEM220, TMEM37, TMEM86A, TMEM86B, TMIE, TMPRSS15, TMSB15B, TMX4, TNFRSF12A, TNFRSF4, TNFRSF9, TNNI2, TNNI3K, TNNT3, TNRC6A, TOMM34, TOMM70, TOP3A, TP53INP1, TP53INP2, TP73, TPBGL, TPCN2, TPRG1L, TRAM1L1, TRAPPC11, TREML1, TRIM3, TRIM56, TRIM6, TRIM67, TRIM69, TRIM8, TRMT10B, TRMT1L, TRNP1, TRPC4, TRPM3, TRPM4, TSPAN15, TSPAN18, TSPAN19, TSPAN2, TSPAN3, TSPAN5, TSR3, TTBK2, TTC21B, TTC34, TTLL11, TTLL7, TUBGCP2, TWIST2, TWNK, TXN, TXN2, TXNDC15, TYMP, TYSND1, UBA1, UBAC1, UBE2G2, UBE2J2, UBE2Q1, UBE2S, UBE3B, UBE3D, UBR1, UBR5, UBXN2B, UBXN6, UBXN8, UCHL5, UCP1, UGGT1, UHRF1, ULK1, ULK2, UNC5A, UNC5B, UNC5D, UPK3A, UQCC3, URB1, USHBP1, USP34, USP46, UTP20, UTP23, UXT, VAMP8, VDAC1, VKORC1L1, VNN1, VNN2, VPS13A, VPS18, VPS29, VPS37A, VPS9D1, VSX2, VWA3B, WASF1, WASHC3, WDR12, WDR17, WDR31, WDR45B, WDR46, WDR54, WDR72, WDR75, WDR76, WDR82, WFDC1, WIPF1, WIPF3, WNK1, WNT10B, WNT3A, WNT5A, WNT6, WRAP53, XAF1, XCL1, XPNPEP2, XPNPEP3, YIPF3, YOD1, YRDC, YTHDF3, YWHAG, YY1, ZBED4, ZBTB22, ZBTB25, ZBTB26, ZBTB38, ZBTB4, ZBTB6, ZC3H12C, ZC3H12D, ZC3H15, ZC3H7A, ZC4H2, ZDHHC16, ZDHHC18, ZDHHC5, ZFTA, ZGRF1, ZHX2, ZKSCAN3, ZMAT2, ZMYM5, ZNF189, ZNF197, ZNF215, ZNF24, ZNF292, ZNF337, ZNF33B, ZNF35, ZNF354B, ZNF358, ZNF391, ZNF419, ZNF428, ZNF445, ZNF461, ZNF512B, ZNF540, ZNF543, ZNF546, ZNF550, ZNF561, ZNF571, ZNF614, ZNF615, ZNF625, ZNF644, ZNF654, ZNF668, ZNF669, ZNF695, ZNF7, ZNF711, ZNF749, ZNF782, ZNF785, ZNF808, ZNF846, ZNF852, ZNF879, ZNF90, ZNF99, ZNHIT1, ZRANB1, ZSCAN29, ZXDA, ZYG11A
Column: aging-14-203807-s003.xlsx-Sheet1-Unnamed_8
Caption: m6A modification clusters using the “limma” package and took the intersection (Figure 5A and **Supplementary Table 4**)

Paper: PMC8791212 (part 4 of 10)
